Gene lists read by software from the paper's tables and supplementary files (Rummagene). Names were converted to human gene symbols, whatever the organism studied; row order is not kept.

Genes (13): BRI3BP, CORO2B, ETV1, FAM171A2, LINGO2, LSR, MAF, MCC, RSAD2, SEC24B, TGFA, VLDLR, ZNF527
Column: can-23-1148_table_s10_supps10.xlsx-Sheet1-Nearest_Ensembl

Genes (14): BRI3BP, CORO2B, ETV1, FAM171A2, KANTR, LINGO2, LSR, MAF, MCC, RSAD2, SEC24B, TGFA, VLDLR, ZNF527
Column: can-23-1148_table_s10_supps10.xlsx-Sheet1-Gene_Name

Genes (23): CTCF, CTCFL, HES5, HES7, KLF3, MAFF, MAFG, MAZ, NFYA, PLAG1, RORC, SNAI1, SNAI2, SNAI3, TCF3, TCF4, TCFL5, TFAP2C, TFAP2E, ZBTB14, ZEB1, ZNF282, ZNF652
Column: can-23-1148_table_s11_supps11.xlsx-Enriched_TF-TF_NAME

Genes (20): ALDOC, ANGPTL4, CAVIN1, DDIT3, ENO1, ENO2, FAM162A, GPI, HK2, IDS, LDHA, PAM, PPP1R15A, PPP1R3C, SLC2A1, TPD52, TPI1, VEGFA, VEGFB, VHL
Column: can-23-1148_table_s12_supps12.xlsx-Sheet1-Unnamed_0

Paper: PMC10790128
